Gene lists read by software from the paper's tables and supplementary files (Rummagene). Names were converted to human gene symbols, whatever the organism studied; row order is not kept.

Genes (22): APAF1 ATM ATR BAX BCL2 CASP9 CDK4 CDKN1A CDKN2A CHEK1 CHEK2 E2F1 E2F3 GADD45A MCL1 MDM2 MDM4 PCNA PTEN PTX3 RB1 TP53
Column: bjmg-23-015.nxml--Gene
Caption: patient and control group according to average ᐃCt and fold change are shown in **Table 2**  The mean difference values of the patient and control group according to average ᐃCt and fold changeAPAF1ATMATRBAXCASP9CDK4CDKN1ACDKN2ACHEK1CHEK2E2F1E2F3GADD45AMCL1MDM2MDM4PCNAPTENRB1P53PTX3BCL2

Paper: PMC7474212
